Source: Rummagene, which extracts columns of genes from supplementary tables. Genes are given as human symbols even where the study used another organism, and not in the table's order.

Genes (6): MDM4, ATM, MDM2, KRAS, ALK, FGFR1
Column: fneur-11-00544.nxml--Mutant_genes
Caption: In general, the tissue mutation rate was higher than the peripheral blood mutation rate (**Table 5**)  Gene mutations in tissues and peripheral blood of patients with gliomaIDH1MGMTEGFRPTEN1P/19qBRAFMDM2IDH2TP53CDKN2ACDK4H3F3AERBB2METPDGFRAKITARID1AATMCCNE1NF1PIK3CAMDM4

Genes (21): ARID1A, IDH2, CCNE1, IDH1, MGMT, H3-3A, PDGFRA, CDKN2A, PIK3CA, MDM4, KIT, ATM, MET, ERBB2, BRAF, CDK4, PTEN, NF1, EGFR, MDM2, TP53
Column: fneur-11-00544.nxml--Mutant_gene

Paper: PMC7473301
